Paper: PMC10705374
Source: Rummagene, which extracts columns of genes from supplementary tables. Genes are given as human symbols even where the study used another organism, and not in the table's order.

Column: cancers-15-05658.nxml--Unnamed_0
Caption: IFN-α2 signaling. Schlafen family expression in all three TNBC cell lines is summarized in **Table 1**  SLFN Family qPCR Fold Change AnalysisMDA-MB-231SLFN5SLFN11SLFN12SLFN12-likeSLFN13SLFN14
Genes (5): SLFN11, SLFN12, SLFN13, SLFN14, SLFN5
